Source: Rummagene, which extracts columns of genes from supplementary tables. Genes are given as human symbols even where the study used another organism, and not in the table's order.

Genes (5): RPS15 RPS21 RPS17 RPS16 FAU
Column: f1000research-8-22657.nxml--Subject
Caption: V. dispar, 31.7% V. parvula, 34.1% V. rogosae, and 14.6% unknown species proportions ( **Table 3**)  Ratio of the number of isolates of each species to the total number of Veillonella isolated in saliva from the poor oral hygiene group.The colony-forming units (CFU) of all anaerobic bacteria on the brain heart infusion agar and Veillonella strains on Veillonella agar (detection limit <0.1% of the total count). The total of Veillonella isolates identified by the Veillonella genus-specific PCR primer. Individual species as a percentage of the number of isolates identified by one-step PCR with the species-specific primer sets for each subject ( n=5) from saliva of the poor oral hygiene groupNameCFU/mLS15S16S17S21S30

Paper: PMC6688723
